Gene lists read by software from the paper's tables and supplementary files (Rummagene). Names were converted to human gene symbols, whatever the organism studied; row order is not kept.

Genes (31): ADA AKT3 AXL CD274 CD40 COL4A5 COL4A6 COL6A1 COL6A2 CTSL EFNB2 F3 FOLR1 FYN HSD3B1 INHBA KCNH2 KCNMB4 MMP14 NGF PDCD1LG2 PIM1 ROR2 SERPINE1 SLC1A3 SLC1A6 TH THRA TUBB2A VKORC1L1 VTCN1
Column: Table_2.XLSX-Table_S2-Symbol
Caption: Among the upregulated DEGs, 31 had known available drugs potentially targeting these genes (**Table S2**)  Upregulated genes in resistant cells and their available targeting drugs  Click here for additional data file

Genes (707): AADAC ABCA4 ABCC1 ABCC2 ABCC4 ABCC5 ABHD12 ABHD2 ACAT2 ACBD5 ACKR3 ACP3 ACSL1 ACSS1 ADA ADAMTS7 ADAMTSL4 AGR2 AGTPBP1 AKAP12 AKIP1 AKR1B10 AKR1C1 AKR1C3 AKT3 ALCAM ALDH1A1 ALDH3A1 ALDH3A2 ALOX15 ALOXE3 AMIGO2 AMOTL2 ANKRD33B ANKRD35 ANO1 ANTXR1 ANXA10 ANXA3 ANXA4 ANXA6 AP5M1 AP5Z1 APMAP APOD APOE ARAP3 AREG ARFGEF3 ARHGAP18 ARID3A ARK2C ARL4C ARL4D ARL8B ASF1A ASL ASPNAT ATF3 ATF5 ATOSA ATP1B1 ATP2B1 ATP2B4 ATP6V1D ATXN10 AXL B4GALNT4 BAIAP3 BASP1 BCAS1 BCAS4 BCAT1 BCL6 BEX2 BFSP1 BHLHE40 BHLHE41 BICDL1 BIK BMP4 BMPR1B BPIFA2 BPIFB1 BRCC3 BRMS1L BRSK1 C1GALT1C1L C1R C1S C1orf115 C1orf116 C3 C8orf82 C9orf152 CA2 CABYR CALHM3 CALML5 CAMK2D CARD11 CARS1 CAV1 CAV2 CCDC126 CCDC160 CCND3 CD164 CD274 CD40 CD55 CD99L2 CDC42EP5 CDC50B CDCA7L CDH5 CDKN1C CDYL2 CEACAM1 CEACAM5 CEACAM6 CEMIP CEP19 CHCHD10 CHIC1 CHLSN CISD1 CKB CLDN1 CLMP CLU CMKLR2 COL12A1 COL4A5 COL4A6 COL6A1 COL6A2 COL8A1 COX16 COX19 COXFA4 CP CPM CRACR2B CRCP CRLF1 CROT CRYBG1 CRYL1 CSAG1 CST3 CTNNAL1 CTSC CTSL CTSO CXCL1 CXCL17 CXCL8 CYP27C1 CYP4F11 CYP4F12 CYP4F3 CYRIA CYSRT1 CYTH3 DAB2IP DAGLB DCAF13 DDIT3 DDIT4 DDIT4L DEFB1 DEGS1 DENND2C DENND5B DHCR24 DHCR7 DIO3 DIPK1A DIRAS1 DLGAP5 DNAAF11 DOCK10 DSTN ECHDC1 ECI2 EDN1 EEF1A2 EFEMP1 EFNB2 EFS EGF EGR1 EHD2 EIPR1 ELOVL3 EMP1 ENKD1 EPB41L4B EPHX1 EPHX2 EPHX4 EPS8 EPS8L2 ERG28 ERICH5 ERO1B ERP27 ERRFI1 ESPN ETNK2 ETS2 EVI5L EYA4 F3 FADS2 FAHD2B FAM131C FAM161B FAM171B FAM20C FAM220A FAM89A FASN FASTKD5 FBXO17 FBXO34 FECH FHL2 FHL3 FJX1 FKBP3 FN1 FNDC4 FOLR1 FOS FOXA1 FOXN2 FOXQ1 FRMD6 FRY FSTL5 FUOM FUT8 FYN G6PD GABARAPL1 GABRE GADD45A GALC GALNT10 GARS1 GATA6 GCLM GINS1 GJA5 GLS GLUL GMFB GNAZ GNE GNG11 GNG4 GNL3 GPD1L GPR158 GPRASP2 GPSM1 GPX2 GPX3 GRB10 GSDMC GSTM1 GSTM3 GTF3C6 H2AC25 H2AC6 H2BC4 H2BC5 HES6 HES7 HHIPL2 HIBADH HIP1 HKDC1 HMGB3 HOMER3 HOXA3 HOXB5 HPGD HS6ST1 HS6ST2 HSD17B14 HSD3B1 HSPA1A HSPA1B HSPA2 HSPH1 HYCC1 ICAM5 ID3 IDI1 IER3IP1 IFI44 IFITM3 IFNGR1 IFT25 IGFBP3 IGFBP4 IGFBP5 IGLON5 IGSF1 IL11 IL17RE IL27RA INA INHBA INPP1 INPP4B INSIG1 INVS IPO7 IQANK1 IRX3 IRX5 JAZF1 KAT6B KCNG1 KCNH2 KCNH3 KCNMB4 KCNN4 KDELR2 KEAP1 KIAA0319 KIFC3 KITLG KLC3 KLF4 KLHL7 KREMEN2 KRT3 KRT4 KSR1 KYNU LACTB2 LAMB1 LAMC2 LANCL2 LDB3 LEMD1 LFNG LGALS9B LIPG LOXL1 LPAR1 LRG1 LRP12 LRP8 LRRC75B LTBP2 LY6D LY6G6C LY9 LYPD3 MACIR MAGEA12 MAGEA3 MAML3 MAN1A1 MANSC4 MAP1B MAP1LC3C MAP2 MAP3K5 MAP4K4 MAPK1IP1L MARCHF4 MARK1 MATCAP2 MB21D2 MBNL3 MCCC2 MCIDAS MDGA1 ME1 MEGF9 MFAP3L MGLL MGME1 MIS18BP1 MMP13 MMP14 MPP1 MRAS MSMB MSMO1 MSN MT1F MTMR2 MUC1 MUC4 MUC5B NAMPT NANOS1 NCCRP1 NCF2 NDRG1 NEDD9 NEO1 NEURL1 NEURL3 NFE2 NFIL3 NFKBIA NFKBIZ NGEF NGF NHERF2 NIPSNAP1 NLRP10 NMB NPIPB2 NPNT NR0B1 NRCAM NRSN2 NTN4 NUAK1 NUAK2 NUP210 OAS1 OGDHL OLR1 OSGIN1 OSMR OSR2 P2RY6 PACSIN3 PADI3 PADI4 PARM1 PCED1B PCNA PCSK5 PCSK9 PDCD1LG2 PDE4D PDGFA PDGFRL PDLIM4 PDZD4 PDZK1 PDZK1IP1 PEAR1 PELI2 PFKFB3 PFN2 PHGR1 PIGZ PIK3AP1 PIM1 PIP4K2A PKM PKP2 PLAAT2 PLEKHA4 PLEKHF1 PLEKHS1 PLGRKT PLIN2 PLLP PLXNB3 PMS2 PNPLA1 POLR3F PPFIBP2 PPIF PPP1R15A PPP1R18 PRAG1 PRDX1 PROSER2 PRR15L PRR5L PRSS12 PRSS16 PRTN3 PRX PSCA PSIP1 PSMA3 PSMC6 PSMG3 PTGFR PTGS1 PTK2B PTPRK QPCT QPRT RAB11FIP1 RAB15 RAB29 RAC1 RARRES1 RASGEF1A RASGRP2 RASL11A RAVER2 RBM11 RBM24 RBP4 RDH10 RDM1 RGCC RGS2 RHBDL1 RHOD RHOG RIBC2 RIOX1 RLN2 RND1 RNF182 RNF2 RNF216 RNF24 RNF41 RNF43 ROR2 RP9 RPA3 RPLP2 RPS28 RRAGD RTKN2 S100A4 S100A8 SAA1 SAA2 SALL2 SAT2 SCCPDH SCEL SDCBP2 SEL1L3 SEMA3C SEMA4F SEMA5A SEMA6B SEPTIN3 SEPTIN6 SERINC2 SERPINB5 SERPINB8 SERPIND1 SERPINE1 SERPINE2 SESN2 SESTD1 SGK1 SGPL1 SGPP1 SGPP2 SH3BGRL SH3PXD2A SHLD1 SHROOM1 SIMC1 SIX2 SKP2 SLC12A2 SLC19A3 SLC1A3 SLC1A6 SLC22A31 SLC26A2 SLC27A2 SLC29A3 SLC29A4 SLC2A10 SLC2A3 SLC2A6 SLC39A11 SLC39A9 SLC43A3 SLC45A1 SLC45A4 SLC4A11 SLC4A3 SLC52A3 SLC6A14 SLC6A6 SLC9A2 SMAD6 SMARCA1 SMARCD3 SMIM20 SNAI1 SNPH SNTA1 SNX10 SNX8 SOCS2 SOCS4 SPACA6 SPARC SPCS3 SPDEF SPMIP4 SPRR1A SPTSSB SQLE SRGAP2 SSNA1 STEAP1 STEAP3 STING1 STRA6 STS SULF2 SUN1 SUN3 SUSD3 SYDE1 SYNE2 SYTL2 TBKBP1 TCN1 TENT5C TFPI2 TGFBR2 TH THEM6 THNSL1 THRA TIMM44 TIMP3 TLE2 TLR4 TM4SF1 TMEM106B TMEM156 TMEM171 TMEM191B TMEM92 TMOD1 TMPRSS4 TNFRSF18 TNFSF10 TNIK TOB1 TOGARAM1 TOMM7 TP53INP1 TP63 TPST1 TRAFD1 TRIM29 TRIM31 TRNP1 TSPAN1 TSPAN3 TTC7A TUBB2A TUBB6 TXNIP TXNL1 UGDH UNC5B UPP1 UST VEGFC VILL VKORC1L1 VSIG10L VSTM2L VTCN1 VWDE WDR89 WIPI2 WNT5A WNT7A WNT7B XRN2 ZBTB1 ZBTB10 ZC4H2 ZCCHC24 ZDHHC9 ZFAND2A ZG16 ZG16B ZMAT5 ZMIZ1 ZNF114 ZNF12 ZNF138 ZNF266 ZNF358 ZNF467 ZNF468 ZNF488 ZNF655 ZNF691 ZNF700 ZSCAN31
Column: Table_1.XLSX-DEGs-Ensembl_ID
Caption: Differential expression analysis identified 865 DEGs (396 up- and 469 down-expressed, Figure 1C and **Table S1**)  Differentially expressed genes (n = 864) between resistant and sensitive lung cancer cells  Click here for additional data file

Genes (706): AADAC ABCA4 ABCC1 ABCC2 ABCC4 ABCC5 ABHD12 ABHD2 ACAT2 ACBD5 ACKR3 ACP3 ACSL1 ACSS1 ADA ADAMTS7 ADAMTSL4 AGR2 AGTPBP1 AKAP12 AKIP1 AKR1B10 AKR1C1 AKR1C3 AKT3 ALCAM ALDH1A1 ALDH3A1 ALDH3A2 ALOX15 ALOXE3 AMIGO2 AMOTL2 ANKRD33B ANKRD35 ANO1 ANTXR1 ANXA10 ANXA3 ANXA4 ANXA6 AP5M1 AP5Z1 APMAP APOD APOE ARAP3 AREG ARFGEF3 ARHGAP18 ARHGAP42 ARID3A ARK2C ARL4C ARL4D ARL8B ASF1A ASL ASPNAT ATF3 ATF5 ATOSA ATP1B1 ATP2B1 ATP2B4 ATP6V1D ATXN10 AXL B4GALNT4 BAIAP3 BASP1 BCAS1 BCAS4 BCAT1 BCL6 BEX2 BFSP1 BHLHE40 BHLHE41 BICDL1 BIK BMP4 BMPR1B BPIFA2 BPIFB1 BRCC3 BRMS1L BRSK1 C1GALT1C1L C1R C1S C1orf115 C1orf116 C3 C8orf82 C9orf152 CA2 CABYR CALHM3 CALML5 CAMK2D CARD11 CARS1 CAV1 CAV2 CCDC126 CCDC160 CCND3 CD164 CD274 CD40 CD55 CD99L2 CDC42EP5 CDC50B CDCA7L CDH5 CDKN1C CDYL2 CEACAM1 CEACAM5 CEACAM6 CEMIP CEP19 CHCHD10 CHIC1 CHLSN CISD1 CKB CLDN1 CLMP CLU CMKLR2 COL12A1 COL4A5 COL4A6 COL6A1 COL6A2 COL8A1 COX16 COX19 COXFA4 CP CPM CRACR2B CRCP CRLF1 CROT CRYBG1 CRYL1 CSAG1 CST3 CTNNAL1 CTSC CTSL CTSO CXCL1 CXCL17 CXCL8 CYP27C1 CYP4F11 CYP4F12 CYP4F3 CYRIA CYSRT1 CYTH3 DAB2IP DAGLB DCAF13 DDIT3 DDIT4 DDIT4L DEFB1 DEGS1 DENND2C DENND5B DHCR24 DHCR7 DIO3 DIPK1A DIRAS1 DLGAP5 DNAAF11 DOCK10 DSTN ECHDC1 ECI2 EDN1 EEF1A2 EFEMP1 EFNB2 EFS EGF EGR1 EHD2 EIPR1 ELOVL3 EMP1 ENKD1 EPB41L4B EPHX1 EPHX2 EPHX4 EPS8 EPS8L2 ERG28 ERICH5 ERO1B ERP27 ERRFI1 ESPN ETNK2 ETS2 EVI5L EYA4 F3 FADS2 FAHD2B FAM131C FAM161B FAM171B FAM20C FAM220A FAM89A FASN FASTKD5 FBXO17 FBXO34 FECH FHL2 FHL3 FJX1 FKBP3 FN1 FNDC4 FOLR1 FOS FOXA1 FOXN2 FOXQ1 FRMD6 FRY FSTL5 FUOM FUT8 FYN G6PD GABARAPL1 GABRE GADD45A GALC GALNT10 GATA6 GCLM GINS1 GJA5 GLS GLUL GMFB GNAZ GNE GNG11 GNG4 GNL3 GPD1L GPR158 GPRASP2 GPSM1 GPX2 GPX3 GRB10 GSDMC GSTM1 GSTM3 GTF3C6 H2AC25 H2AC6 H2BC5 HES6 HES7 HHIPL2 HIBADH HIP1 HKDC1 HMGB3 HOMER3 HOXA3 HOXB5 HPGD HS6ST1 HS6ST2 HSD17B14 HSD3B1 HSPA1A HSPA1B HSPA2 HSPH1 HYCC1 ICAM5 ID3 IDI1 IER3IP1 IFI44 IFITM3 IFNGR1 IFT25 IGFBP3 IGFBP4 IGFBP5 IGLON5 IGSF1 IL11 IL17RE IL27RA INA INHBA INPP1 INPP4B INSIG1 INVS IPO7 IQANK1 IRX3 IRX5 JAZF1 KAT6B KCNG1 KCNH2 KCNH3 KCNMB4 KCNN4 KDELR2 KEAP1 KIAA0319 KIFC3 KITLG KLC3 KLF4 KLHL7 KREMEN2 KRT3 KRT4 KSR1 KYNU LACTB2 LAMB1 LAMC2 LANCL2 LDB3 LEMD1 LFNG LGALS9B LIPG LOXL1 LPAR1 LRG1 LRP12 LRP8 LRRC75B LTBP2 LY6D LY6G6C LY9 LYPD3 MACIR MAGEA12 MAGEA3 MAML3 MAN1A1 MANSC4 MAP1B MAP1LC3C MAP2 MAP3K5 MAP4K4 MAPK1IP1L MARCHF4 MARK1 MATCAP2 MB21D2 MBNL3 MCCC2 MCIDAS MDGA1 ME1 MEGF9 MFAP3L MGLL MGME1 MIS18BP1 MMP13 MMP14 MPP1 MRAS MSMB MSMO1 MSN MT1F MTMR2 MUC1 MUC4 MUC5B NAMPT NANOS1 NCCRP1 NCF2 NDRG1 NEDD9 NEO1 NEURL1 NEURL3 NFE2 NFIL3 NFKBIA NFKBIZ NGEF NGF NHERF2 NIPSNAP1 NLRP10 NMB NPIPB2 NPNT NR0B1 NRCAM NRSN2 NTN4 NUAK1 NUAK2 NUP210 OAS1 OGDHL OLR1 OSGIN1 OSMR OSR2 P2RY6 PACSIN3 PADI3 PADI4 PARM1 PCED1B PCNA PCSK5 PCSK9 PDCD1LG2 PDE4D PDGFA PDGFRL PDLIM4 PDZD4 PDZK1 PDZK1IP1 PEAR1 PELI2 PFKFB3 PFN2 PHGR1 PIGZ PIK3AP1 PIM1 PIP4K2A PKM PKP2 PLAAT2 PLEKHA4 PLEKHF1 PLEKHS1 PLGRKT PLIN2 PLLP PLXNB3 PMS2 PNPLA1 POLR3F PPFIBP2 PPIF PPP1R15A PPP1R18 PRAG1 PRDX1 PROSER2 PRR15L PRR5L PRSS12 PRSS16 PRTN3 PRX PSCA PSIP1 PSMA3 PSMC6 PSMG3 PTGFR PTGS1 PTK2B PTPRK QPCT QPRT RAB11FIP1 RAB15 RAB29 RAC1 RARRES1 RASGEF1A RASGRP2 RASL11A RAVER2 RBM11 RBM24 RBP4 RDH10 RDM1 RGCC RGS2 RHBDL1 RHOD RHOG RIBC2 RIOX1 RLN2 RND1 RNF182 RNF2 RNF216 RNF24 RNF41 RNF43 ROR2 RP9 RPA3 RPLP2 RPS28 RRAGD RTKN2 S100A4 S100A8 SAA1 SAA2 SALL2 SAT2 SCCPDH SCEL SDCBP2 SEL1L3 SEMA3C SEMA4F SEMA5A SEMA6B SEPTIN3 SEPTIN6 SERINC2 SERPINB5 SERPINB8 SERPIND1 SERPINE1 SERPINE2 SESN2 SESTD1 SGK1 SGPL1 SGPP1 SGPP2 SH3BGRL SH3PXD2A SHLD1 SHROOM1 SIMC1 SIX2 SKP2 SLC12A2 SLC19A3 SLC1A3 SLC1A6 SLC22A31 SLC26A2 SLC27A2 SLC29A3 SLC29A4 SLC2A10 SLC2A3 SLC2A6 SLC39A11 SLC39A9 SLC43A3 SLC45A1 SLC45A4 SLC4A11 SLC4A3 SLC52A3 SLC6A14 SLC6A6 SLC9A2 SMAD6 SMARCA1 SMARCD3 SMIM20 SNAI1 SNPH SNTA1 SNX10 SNX8 SOCS2 SOCS4 SPACA6 SPARC SPCS3 SPDEF SPMIP4 SPRR1A SPTSSB SQLE SRGAP2 SSNA1 STEAP1 STEAP3 STING1 STRA6 STS SULF2 SUN1 SUN3 SUSD3 SYDE1 SYNE2 SYTL2 TBKBP1 TCN1 TENT5C TFPI2 TGFBR2 TH THEM6 THNSL1 THRA TIMM44 TIMP3 TLE2 TLR4 TM4SF1 TMEM106B TMEM156 TMEM171 TMEM191B TMEM92 TMOD1 TMPRSS4 TNFRSF18 TNFSF10 TNIK TOB1 TOGARAM1 TOMM7 TP53INP1 TP63 TPST1 TRAFD1 TRIM29 TRIM31 TRNP1 TSPAN1 TSPAN3 TTC7A TUBB2A TUBB6 TXNIP TXNL1 UGDH UNC5B UPP1 UST VEGFC VILL VKORC1L1 VSIG10L VSTM2L VTCN1 VWDE WDR89 WIPI2 WNT5A WNT7A WNT7B XRN2 ZBTB1 ZBTB10 ZC4H2 ZCCHC24 ZDHHC9 ZFAND2A ZG16 ZG16B ZMAT5 ZMIZ1 ZNF114 ZNF12 ZNF138 ZNF266 ZNF358 ZNF467 ZNF468 ZNF488 ZNF655 ZNF691 ZNF700 ZSCAN31
Column: Table_1.XLSX-DEGs-GeneName

Paper: PMC7456826
